Source: Rummagene, which extracts columns of genes from supplementary tables. Genes are given as human symbols even where the study used another organism, and not in the table's order.

Genes (9): H3-3A CCND1 WHR1 MYD88 FGFR3 EGFR CRNKL1 KNSTRN PPP2R1A
Column: nihms726517.nxml--Symbol
Caption: tumor types, only 7.6% (n = 36) are confined to a single organ system (**Table 2**)  Organ system-specific hotspotsShown are the 10 most significant hotspots that arise in multiple tumor types of a single organ systemH3F3AMYD88STK19EGFRPPP2R1AFGFR3KNSTRNCCND1CRNKL1

Paper: PMC4744099
